Paper: PMC10533846 (part 1 of 2)
Source: Rummagene, which extracts columns of genes from supplementary tables. Genes are given as human symbols even where the study used another organism, and not in the table's order.

Column: 41598_2023_43359_MOESM2_ESM.xlsx-IIA_vs_I-Gene_name
Caption: moderate changes due to endometrial fibrosis. We observed significant differences in the expression of **2**  Supplementary Table 2
Genes (187): ABCA13, ABHD14B, ABHD15, ABHD3, ACE, ADAM28, ADM, AGA, AGR2, ALDH1L2, ALDOB, ALOX5, AMN, AREG, ARMC12, ARRDC2, ATP6V1C2, B3GNT6, BHLHA15, BNIP3, C1orf122, CACNA1B, CARD19, CATSPER2, CAV2, CBFB, CCDC15, CCDC68, CCNG1, CD36, CD68, CD83, CDC14A, CDK2AP2, CEBPD, CHRD, CITED4, CLDN3, CLDN8, CLHC1, COL5A3, CTSK, CTSZ, CXCL1, CXCL14, CXCR4, CYB5R1, CYP26A1, CYP26B1, DEFB1, DKK1, DPP4, DPYSL5, DRC7, EGF, EIF2AK3, ELF5, EMB, EMC9, EMID1, ENC1, EPYC, ERN1, F2RL2, F5, F8, FABP5, FAM110C, FAM229A, FBXO45, FGF7, FHIT, FICD, FKBP5, FMO1, FOCAD, FOXO1, FXYD4, GALNT15, GNPNAT1, GSTZ1, GYS2, HEPACAM, HEPACAM2, HES2, HGD, HK2, HOPX, IGFBP3, IL12RB2, INSIG2, IRF8, ISG15, ITGB8, ITPRIP, KDSR, KIAA0513, KIT, KLF15, KMO, KRT78, LAMB1, LCN15, LIF, LRP2, LRP4, LRRC26, MMP26, MMP9, MPEG1, MRPL41, MRPL57, MT-ND5, NCBP2AS2, NEBL, NLRP3, NPAS1, NPR3, NUCB2, PADI2, PALS2, PAPSS2, PDXK, PEA15, PLA2G2C, PLD4, PLEK, PLPP6, PPA1, PRICKLE1, RASD1, RCN2, RIMKLB, RNF128, RNF186, RNF207, SC5D, SCD5, SCNN1A, SDF2L1, SFTA2, SHISA9, SLC12A2, SLC1A1, SLC1A7, SLC25A29, SLC35D4, SLC37A2, SLC38A1, SLC38A9, SLC39A2, SLC39A8, SLC41A2, SLC4A10, SLC6A20, SLC7A2, SLCO4A1, SMPDL3B, SOD3, SPDEF, SPINK7, SPX, SRXN1, SSTR2, ST6GALNAC3, STAC, STX18, SULF2, TFPI2, THNSL2, TLCD4, TLR7, TMEM139, TMT1A, TPGS1, TPO, TRIB1, TRIB3, TRPM2, TSC22D3, TYROBP, VIT, WDFY4, WFDC1, WIPF3, ZNF185, ZNF697

Column: 41598_2023_43359_MOESM2_ESM.xlsx-IIB_vs_I-Gene_name
Caption: moderate changes due to endometrial fibrosis. We observed significant differences in the expression of **2**  Supplementary Table 2
Genes (895): A2M, AAMDC, ABHD12B, ABHD14A, ABHD2, ABTB3, ACER2, ACKR1, ACOT13, ACOT6, ACTA2, ACVR2A, ADAM12, ADAM33, ADAMTS1, ADAMTS12, ADAMTS16, ADAMTS4, ADAMTS5, ADAMTS9, ADD3, ADGRD1, ADGRE1, ADGRL1, ADM, ADPRH, AGER, AGO1, AHDC1, AHI1, AJUBA, ALDH1L1, ALDH3B2, ALKAL2, ALOXE3, AMOT, ANKFY1, ANKRD2, ANKS1A, ANKZF1, AOC1, AOPEP, AQP1, AREG, ARFGEF3, ARHGEF40, ARHGEF9, ARID1A, ARID5A, ARL3, ARL4A, ASPM, ATF3, ATF7, ATG9B, ATOH8, ATP13A4, ATP1B1, ATP2A3, ATP6V1A, ATP6V1C2, ATP6V1G1, ATP7B, ATP9A, AUNIP, AVPI1, AXIN2, B3GLCT, B4GALNT4, BACC1, BAIAP2L2, BAZ2A, BBLN, BBOF1, BCAN, BCL6, BDKRB1, BEND3, BET1, BEX3, BHLHE40, BLK, BLOC1S1, BMAL1, BMP2, BMP6, BPIFC, BTG1, BTG3, BUB1, C13orf42, C1QTNF6, C1R, C1orf122, C8orf82, C8orf88, CA12, CA9, CACUL1, CALML5, CAPN5, CARMIL2, CASP2, CATSPER2, CBR3, CBX2, CBX4, CBX6, CCDC107, CCDC15, CCDC152, CCDC167, CCDC73, CCDC85C, CCDC88C, CCL14, CCL5, CCN1, CCNH, CCNO, CD2, CD2AP, CD3E, CDC42BPG, CDCA7, CDKL1, CDR2L, CEBPD, CENPF, CENPO, CENPW, CEP85, CETN3, CFB, CFL2, CHAC1, CHCHD7, CHD7, CHRM3, CIC, CIDEC, CIMIP2A, CIRSR, CLDN23, CLDN5, CLDND1, CLIC2, CLIC6, CLK1, CLK4, CMKLR2, CNKSR2, COL12A1, COL1A1, COL21A1, COL3A1, COL4A5, COQ3, COX17, COX20, COX6B1, CPT1B, CREB3L4, CREM, CRYBB3, CSRNP1, CST3, CTNNA3, CTSD, CTSZ, CYP2E1, CYP7A1, DAAM2, DAG1, DAGLA, DCDC1, DCDC2, DDIT3, DDX54, DEGS2, DHDH, DHRS3, DHRS7, DIPK1C, DIPK2A, DNAAF5, DNAJC1, DNAJC16, DNAJC22, DNAJC5, DNAJC6, DNASE1L1, DNM3, DNMT3A, DOHH, DOK4, DPF1, DPH7, DPM3, DTWD1, DUOX2, DUSP1, DUSP11, EBP, EDNRB, EDRF1, EFCAB10, EFCAB5, EFEMP1, EGFL8, EGFLAM, EIF1, EIF4EBP3, EIF5B, EIPR1, ELOC, ELOVL2, EMC4, EMC9, EMID1, EML5, ENDOD1, ENOX1, ENPEP, ENPP6, EPB41L2, EPDR1, EPHA3, EPHB4, EPN3, EPSTI1, ERAP2, ERICH3, ERICH6, ERO1B, ETV5, EVA1C, EXOSC3, EXOSC6, FADD, FADS1, FADS2, FAM120A, FAM167A, FAM171A2, FAM193B, FAM20A, FAM217A, FAM234B, FAM3D, FANCD2, FASN, FBLIM1, FBLN1, FBLN5, FBLN7, FBXO46, FBXW7, FCAMR, FERMT1, FEZ2, FGD3, FGL1, FIS1, FIZ1, FKBP2, FKBP9, FLNB, FNDC4, FOCAD, FOXA2, FOXP4, FREM2, FRMD4B, FTH1, FTL, FXYD1, FXYD4, G0S2, GALNT15, GALNT7, GARIN1A, GAS1, GASK1B, GATA3, GCK, GDF11, GDPD3, GDPGP1, GEMIN5, GFRA4, GJA1, GLRB, GLRX2, GMFG, GNA14, GNAI1, GNAL, GNAQ, GNE, GNG11, GNG12, GNG5, GNL1, GNL2, GPATCH11, GPBP1L1, GPC1, GPR107, GPR171, GPT2, GPX3, GPX7, GREB1, GRHL2, GSDMC, GSN, GTF2H5, GTF2I, GUF1, GYG2, H1-2, HCAR1, HCFC1, HCST, HES2, HGD, HHIPL2, HIGD1B, HIPK2, HK2, HKDC1, HMBOX1, HMGA1, HMGB3, HNRNPA0, HOPX, HOXA3, HOXB3, HOXD13, HPN, HS3ST1, HSPG2, HTRA3, HYDIN, IAPP, ICAM1, IFI27L2, IFITM5, IFRD1, IFT172, IFT25, IFT27, IGFBP2, IGFBP3, IGFBP7, IGIP, IGSF10, IGSF3, IHH, IL11, IL1RN, IL4I1, IL5, ILF3, INTS7, IQGAP3, ISL2, ITGA9, ITGB1BP1, ITIH1, ITPKC, ITPR3, IYD, JADE3, JARID2, JCHAIN, JUNB, KAZALD1, KBTBD3, KCNH3, KCNK1, KCTD15, KHSRP, KIAA1549, KIF11, KIF1A, KIF1B, KIF22, KIF23, KIF24, KITLG, KL, KLF16, KLHDC7A, KLHL8, KLK1, KLRB1, KMT2D, KNG1, KNL1, KPNB1, KRABD3, KRT15, KRTCAP2, KY, LCAT, LCLAT1, LDLRAD3, LGALS3, LHB, LHFPL2, LIN37, LMCD1, LMNB1, LMOD1, LMTK1, LPAR6, LPP, LRBA, LRG1, LRP6, LRRC75A, LRRFIP2, LSS, LVRN, LY96, LYSMD2, MANF, MAP3K1, MAP3K15, MAP3K8, MAPK4, MAPK7, MAPK8IP1, MAPKAPK3, MAPRE2, MARCKSL1, MARVELD1, MBLAC2, MBTD1, MCOLN1, MED13, MED31, MEGF8, MEIS2, MEOX1, MEST, MET, METAP1D, METTL18, METTL9, MEX3A, MFAP4, MGP, MID1, MITF, MLLT1, MMP11, MMP15, MNMIP1, MOB3B, MOXD1, MPZL3, MRAS, MRPL14, MRPL51, MRPS18C, MSI2, MSX2, MT-ATP6, MT-ATP8, MT-CO1, MT-CO2, MT-CYB, MT-ND1, MT-ND2, MT-ND4, MT-ND5, MT-ND6, MTARC1, MUC6, MXRA5, MXRA8, MYB, MYCL, MYCN, MYLK3, MYO10, MYO1D, NAB2, NABP1, NACC1, NAGK, NALF2, NBL1, NCEH1, NDNF, NDUFAF2, NDUFAF5, NDUFC1, NDUFS6, NDUFV3, NEFL, NEK2, NEURL1, NEURL1B, NFATC2, NFE2L3, NFIB, NFKBID, NHSL2, NHSL3, NIPAL3, NKAIN1, NKD2, NOSTRIN, NOTCH1, NOX4, NPAS2, NPFF, NPTX2, NPVF, NPY, NR1D1, NR2F1, NR2F6, NR4A3, NRG1, NRN1, NRP2, NT5DC3, NTAN1, NUPR1, OGFRL1, ORAI2, OSR2, OTOP1, OXSM, OXT, PAICS, PAMR1, PANK1, PANK3, PAQR7, PATZ1, PAWR, PBRM1, PC, PCDH19, PCDH9, PCP4, PDCD5, PDE1C, PDE4B, PDE9A, PDGFD, PDGFRL, PDLIM3, PENK, PERCC1, PET100, PFKFB2, PGAP4, PHETA1, PHYHD1, PI15, PI16, PIGF, PIGR, PIGW, PIK3C2B, PIK3R3, PIM1, PIM3, PLA2G2C, PLAUR, PLCXD1, PLEC, PLEKHA2, PLEKHA6, PLEKHD1, PLEKHF1, PLEKHG3, PLIN3, PLK2, PLK3, PLS3, PLXNA1, PLXNB3, PLXNC1, POLH, POLR2I, POMT2, POSTN, POU2F1, PPIL6, PPP1R13L, PPP1R15A, PPP1R16B, PPP1R26, PRAME, PRC1, PRDM1, PRDM10, PRIM1, PRKAR1B, PRKCD, PRKCG, PRKCI, PRLR, PRNP, PROM1, PROM2, PRR29, PRR36, PSD, PSD3, PSENEN, PSTPIP1, PTBP1, PTBP3, PTGER3, PTGES, PTGFRN, PTPN18, PTPN9, PTPRD, PTPRF, PXDN, PYGO2, QPCTL, RAB11FIP1, RAB27B, RAB34, RAD54L2, RAD9A, RAG2, RAI2, RALGAPA2, RANBP9, RANGRF, RAP1GAP2, RAPGEFL1, RARRES2, RASL11A, RASL11B, RAVER1, RAVER2, RBBP8NL, RBIS, RBM27, RBMS1, RCAN2, RCOR1, RDH10, REPIN1, REXO2, RFX7, RGCC, RGL3, RGS1, RGS16, RGS2, RGS4, RHBDF2, RHCG, RHOU, RIIAD1, RIPOR3, RNASE4, RNF130, RNF186, RNF43, RORC, ROS1, RP1, RPGRIP1, RPIA, RPL22L1, RPL32, RPL3L, RPP40, RPS24, RREB1, RSAD1, S100A1, S100A13, S100A6, S100G, SACK1H, SAMD15, SATB1, SCD, SCNM1, SEC61G, SELENOF, SELENOK, SELENOS, SELENOW, SERP1, SERPINA3, SERPINE1, SERTAD4, SFTPD, SGCE, SGCG, SGPP2, SH2D2A, SH3PXD2B, SH3RF1, SHANK3, SHC2, SHISA9, SHISAL2A, SHPK, SIDT2, SIK1, SINHCAF, SIPA1L3, SIRAL1, SIX5, SLC16A2, SLC1A7, SLC22A1, SLC25A22, SLC25A28, SLC26A2, SLC27A2, SLC29A3, SLC31A2, SLC34A2, SLC38A5, SLC39A8, SLC43A1, SLC45A3, SLC48A1, SLC49A3, SLC4A4, SLC51B, SLC5A10, SLC67A2, SLC68A1, SLC6A14, SLC6A6, SLC6A8, SLC7A3, SLC9B2, SLCO5A1, SLIT2, SMOC2, SNED1, SORD, SOX12, SOX17, SOX7, SPATA18, SPATA33, SPATS2, SPDEF, SPINK7, SRCIN1, SREK1IP1, SRP14, SRPK1, SSH2, ST3GAL2, ST6GAL2, ST7, STAR, STEAP2, STEAP3, STON1, STON2, STPG1, STX8, STYXL1, SUFU, SUSD1, SVEP1, SYNDIG1, SYNE1, SYTL3, TAPBP, TBCA, TCIM, TENT5C, TET3, TFAP2C, TFCP2L1, TFPI, TGFB1I1, TGFBI, THBS1, THBS2, THNSL2, THRSP, TIMM10B, TIMP1, TLE6, TMA7, TMEM178B, TMEM181, TMEM219, TMEM245, TMEM250, TMEM45B, TMPRSS4, TNFRSF19, TNFRSF1B, TNFRSF8, TNNC1, TNNI3, TNNT2, TNNT3, TNRC18, TNS2, TNXB, TOP2A, TOR1AIP2, TP53, TPRKB, TPX2, TRAK2, TRIB2, TRIL, TRIM14, TRIM25, TRIM36, TRIM63, TRIM9, TRPM8, TRPV2, TSPYL4, TTC7A, TTC9, TTYH3, TUBA1A, TXLNA, TXNDC8, TYK2, U2AF1, UBE2E1, UBN1, UCHL1, UHRF1, UNC5B, UPF2, UPK1B, UPK3B, UQCRB, UTRN, VANGL2, VAV2, VEGFD, VEZF1, VIT, VSIR, VSTM5, VWA1, WDR77, WFS1, WIPF3, WIPI1, WNT11, WNT4, WWC1, YPEL3, YWHAG, ZAP70, ZBED8L, ZBTB12, ZBTB7B, ZC3H11A, ZC3H4, ZC3HAV1L, ZFAND1, ZFAND2B, ZFHX3, ZKSCAN8, ZMYM3, ZNF135, ZNF219, ZNF280B, ZNF436, ZNF48, ZNF551, ZNF609, ZNF703, ZNF704, ZNF710, ZNF793, ZNRF3, ZRSR2, ZSWIM5

Column: 41598_2023_43359_MOESM2_ESM.xlsx-IIB_vs_IIA-gene_name
Caption: moderate changes due to endometrial fibrosis. We observed significant differences in the expression of **2**  Supplementary Table 2
Genes (1679): AADAC, AAMDC, AARS2, AASS, ABCA13, ABCA4, ABHD1, ABHD14A, ABHD14B, ABHD15, ABHD5, ABR, ABTB3, ACAA2, ACAT1, ACBD6, ACER2, ACKR1, ACKR4, ACLY, ACP5, ACSBG2, ACSS1, ACTA2, ACVR1C, ACVR2A, ADAM12, ADAM22, ADAM28, ADAM33, ADAMTS1, ADAMTS12, ADAMTS14, ADAMTS16, ADAMTS17, ADAMTS18, ADAMTS19, ADAMTS4, ADAMTS5, ADAMTS9, ADD3, ADGB, ADGRD1, ADGRE1, ADGRG6, ADGRL1, ADIRF, ADM, ADPRH, AFDN, AFF2, AGA, AGBL5, AGER, AGO1, AGR2, AGTR1, AHDC1, AHI1, AJUBA, AK7, ALB, ALDH1L1, ALDH3B2, ALDOB, ALG5, ALKBH7, ALOXE3, AMER1, AMIGO1, AMPD3, ANGPTL3, ANKLE1, ANKMY1, ANKRD2, ANKRD34A, ANKRD54, ANKRD66, ANKS1A, ANLN, ANO1, ANO9, ANOS1, ANXA13, AOC1, AOPEP, AP3M2, AP4B1, AP4M1, APMAP, APOA1, APOBR, APOD, APOL6, AQP3, AQP5, ARFGEF1, ARFIP2, ARG2, ARHGEF19, ARHGEF39, ARHGEF9, ARID1A, ARID5A, ARK2C, ARL4A, ARMC12, ARMC3, ARRDC2, ART4, ASB4, ASB7, ASF1B, ASL, ASPM, ATAD2, ATF3, ATF5, ATF7IP2, ATG4A, ATG9B, ATOH8, ATP13A4, ATP1B1, ATP2B4, ATP2C2, ATP5F1E, ATP5IF1, ATP5MF, ATP6AP2, ATP6V1C2, ATP6V1G1, ATP7B, ATP9A, AUH, AUNIP, AUP1, AXIN2, B3GNT6, B4GALNT2, B4GALNT4, BACC1, BAIAP2L2, BAZ2A, BBIP1, BBLN, BBOF1, BCAN, BCL6, BCL7A, BCL7C, BDKRB1, BEND3, BET1, BHLHA15, BIRC5, BLK, BLOC1S1, BMAL1, BMP4, BMP6, BNIP3, BTG1, BTG2, BTG3, BUB1, BUB1B, C19orf33, C1QC, C1QL4, C1QTNF3, C1QTNF6, C1R, C1orf122, C1orf232, C2, C3AR1, C4BPA, C5AR1, C6orf132, C7, C9orf43, C9orf72, CA12, CA2, CA9, CABLES1, CABLES2, CACUL1, CAPN5, CAPNS1, CARD14, CARD19, CARHSP1, CASP1, CASP2, CASS4, CATSPER2, CATSPERD, CAV2, CBFA2T2, CBR3, CBX2, CBX4, CBX6, CCDC146, CCDC152, CCDC167, CCDC187, CCDC68, CCDC73, CCDC81, CCDC85C, CCDC88C, CCDC89, CCL24, CCM2L, CCN1, CCN2, CCN3, CCN6, CCNA1, CCNB1, CCNB2, CCND3, CCNG1, CCNH, CCNO, CCR1, CCR5, CD163, CD163L1, CD2AP, CD4, CD52, CD53, CD55, CD68, CD86, CDC42BPG, CDC42EP2, CDC45, CDCA3, CDCA7, CDCA8, CDCP1, CDH1, CDH16, CDH5, CDK2, CDK2AP2, CDKL1, CDKN3, CDS1, CEBPD, CEMIP, CENPA, CENPE, CENPF, CENPI, CENPK, CENPN, CENPO, CENPT, CENPU, CEP19, CEP55, CEP85, CEP97, CERS6, CES2, CFAP184, CFAP221, CFAP46, CFAP65, CFAP74, CFAP92, CFB, CFD, CFI, CFL2, CGA, CHAC1, CHCHD7, CHD7, CHID1, CHKB, CHODL, CHRD, CHRM3, CIB1, CIC, CIDEC, CIMIP2A, CIRSR, CISD3, CIT, CITED2, CITED4, CKAP2, CKB, CKMT2, CLCN6, CLDN1, CLDN8, CLDND1, CLEC14A, CLHC1, CLIC2, CLIC5, CLIC6, CLIP2, CLK1, CLSPN, CLTB, CLTRN, CMKLR2, CNKSR2, CNKSR3, CNPPD1, CNTFR, CNTNAP2, COCH, COG3, COL21A1, COL26A1, COL3A1, COL4A5, COL6A6, COPE, COPZ2, COQ3, COX17, COX4I2, COX6B1, COX7B, COX8A, CR2, CRAMP1, CREB3L4, CREG1, CRELD2, CREM, CROCC2, CRYAB, CRYBB3, CSF1R, CSRNP1, CST3, CTNNA1, CTNNA3, CTNS, CTSD, CTSE, CUEDC1, CX3CR1, CXCL14, CXCL6, CXCL8, CYB5R1, CYBB, CYP26A1, CYP26B1, CYP27C1, CYP2F1, CYP7A1, CYTH4, DACH2, DACT2, DAG1, DAGLA, DAW1, DCDC1, DCDC2, DCXR, DDIT3, DEF8, DEFB4B, DEGS2, DEPDC4, DEPP1, DES, DEUP1, DGKG, DHDH, DHRS7, DIAPH3, DIPK1C, DIPK2A, DKK1, DKK2, DLG4, DLGAP5, DNAAF1, DNAAF3, DNAAF8, DNAH5, DNAH6, DNAH7, DNAI2, DNAI3, DNAJB9, DNAJC1, DNAJC12, DNAJC16, DNAJC2, DNAJC22, DNAJC5, DNASE1L1, DNER, DNM3, DNMT1, DNMT3A, DOCK2, DPF1, DPH7, DPM3, DPP4, DPP9, DPPA3, DRC2, DRC9, DSCC1, DTL, DTNA, DTNB, DUOXA1, DUSP1, DUSP11, DUSP23, DYNLT4, E2F1, E2F7, ECT2, ECT2L, EDNRB, EFCAB5, EFCAB6, EFEMP1, EFNB2, EFNB3, EFR3B, EGF, EGFL8, EGFLAM, EHHADH, EIF1, EIF2AK3, EIF4EBP3, EIF5B, EIPR1, ELL2, ELMOD1, ELOB, ELOC, ELOVL2, ELOVL7, EMB, EMC1, EMC4, EMC9, EMID1, EML5, ENKUR, ENO4, ENOX1, ENPEP, ENPP3, ENPP6, EPAS1, EPB41L2, EPDR1, EPHA7, EPHB2, EPHB4, EPN1, EPN3, EPS8L2, EPSTI1, EPYC, ERAP2, ERICH3, ERICH6, ERLEC1, ERN1, ERN2, ERO1B, ERRFI1, ESCO2, ESR1, ESRP2, ETV5, EVA1B, EVA1C, EXO1, EXO5, EXOC3L2, EXOSC3, F2RL2, F3, F5, F8, FABP3, FABP4, FADS2, FAM111A, FAM133B, FAM13C, FAM167A, FAM193B, FAM221A, FAM227B, FAM234B, FAM3D, FAM53B, FAM53C, FANCD2, FANK1, FASN, FBLN5, FBLN7, FBRS, FBRSL1, FBXL19, FBXO46, FBXO6, FBXW7, FCAMR, FERMT1, FEZ2, FGD3, FGF7, FGL1, FHAD1, FICD, FIS1, FKBP11, FKBP2, FKBP5, FKBP9, FLNB, FLT3, FMN1, FNDC4, FOXA2, FOXM1, FOXN4, FOXO1, FOXP4, FPGS, FREM2, FRMD4B, FRRS1, FST, FTH1, FTL, FUT1, FXYD1, GADD45GIP1, GALE, GALNT2, GALNT7, GAN, GARIN1A, GAS1, GATA2, GATA5, GATM, GBA1, GCK, GCKR, GCLC, GCNT4, GDPGP1, GFPT2, GFRA2, GFRA4, GHR, GIGYF1, GINS4, GJA1, GLB1L2, GLIS3, GLRX2, GM2A, GNA14, GNAI1, GNAL, GNG11, GNG14, GNG5, GNL2, GNMT, GNRHR, GPBP1L1, GPC1, GPCPD1, GPR171, GPR176, GPR68, GPT2, GPX2, GPX3, GRB14, GREB1, GRIK1, GRIP1, GSDMC, GSN, GSTA4, GSTK1, GSTP1, GSTZ1, GTF2I, GTF3A, GUCY2D, GYS2, H1-2, H1-4, H2AC16, H3C12, HACD3, HACD4, HAGHL, HASPIN, HAUS7, HCAR1, HCFC1, HDGF, HEATR3, HEBP2, HEMK2, HEPACAM2, HHAT, HIC2, HIGD1B, HJURP, HK3, HKDC1, HLA-DOA, HM13, HMBOX1, HMGA1, HMGB3, HMMR, HNF1B, HOGA1, HOPX, HOXA3, HOXB3, HOXC11, HPGD, HPN, HPSE, HS2ST1, HS3ST1, HSBP1L1, HSD11B1, HSDL1, HSF4, HSPA1A, HSPG2, HUNK, HYI, HYOU1, ICA1, ICAM1, IER3, IFI27L2, IFI35, IFITM5, IFNE, IFNLR1, IFRD1, IFT172, IFT25, IGDCC3, IGF2, IGFBP1, IGFBP4, IGFBP5, IGFBP7, IGIP, IGSF3, IGSF5, IGSF6, IHH, IKBKE, IL11, IL17RC, IL1RN, IL31RA, IL33, IL4I1, IL5, ILF3, IMP4, INHBA, INPP5D, INSIG2, INSYN2A, INTS7, IQGAP3, IRAK1BP1, IRS1, ISL2, ITGA9, ITGAM, ITIH1, ITPKC, ITPR3, ITPRIPL1, IYD, IZUMO4, JADE3, JAKMIP1, JAKMIP2, JARID2, JCHAIN, JUNB, KATNAL2, KATNIP, KAZALD1, KAZN, KBTBD3, KBTBD6, KBTBD7, KCNG1, KCNH3, KCNJ15, KCNK1, KCNMB1, KCNS1, KCTD15, KDELR3, KDM6B, KHK, KIAA1217, KIAA1549, KIF11, KIF15, KIF18B, KIF19, KIF1A, KIF1B, KIF23, KIF24, KIF26B, KIF27, KIF2C, KIF5C, KIFC1, KIRREL1, KIRREL3, KIT, KIZ, KL, KLC3, KLF15, KLF16, KLHDC2, KLHDC7A, KLHL23, KLHL3, KLHL35, KLHL8, KLK1, KLRB1, KMO, KMT2D, KNL1, KRABD3, KRT15, KRT78, KRTCAP2, KY, L1TD1, LAIR1, LAMA1, LAMA2, LAMP3, LAMTOR2, LARGE2, LBH, LCAT, LCLAT1, LCN2, LDB1, LDLR, LDLRAD3, LDLRAD4, LEF1, LFNG, LGI4, LHFPL2, LIFR, LIN7A, LIN7B, LMAN1, LMNB1, LMNB2, LMOD1, LMTK1, LPIN3, LRBA, LRCOL1, LRIT3, LRP4, LRP6, LRRC25, LRRC4C, LRRC74A, LRRC75A, LRRIQ1, LRRK1, LRRN4, LSAMP, LSM7, LSP1, LSS, LTF, LURAP1, LVRN, LY96, LYSMD2, LYZ, M6PR, MACC1, MACIR, MAFF, MAGIX, MALRD1, MALSU1, MAMSTR, MANF, MAOB, MAP1B, MAP3K1, MAP3K13, MAP3K15, MAP3K19, MAP3K21, MAPK13, MAPK7, MAPK8IP1, MAPKAPK3, MAPKBP1, MAPRE2, MARCHF2, MARCKSL1, MAST4, MAT1A, MBTD1, MCF2L, MCIDAS, MCM3, MCOLN1, MCUR1, ME3, MED29, MED31, MEDAG, MEGF8, MEIS2, MEIS3, MERTK, MEST, MET, METAP1D, METTL17, METTL23, METTL27, MEX3A, MGARP, MGLL, MGP, MGST2, MID1, MITF, MKRN2OS, MLLT1, MLLT3, MMD, MMP15, MMP23B, MMP26, MMP7, MMP9, MMRN1, MN1, MNMIP1, MNS1, MOB3B, MOCOS, MPEG1, MPZL3, MRC1, MRGPRF, MROH2B, MRPL14, MRPL27, MRPL42, MRPS16, MRPS18C, MRPS21, MRTFA, MS4A2, MSH2, MSMP, MSN, MSR1, MT-ATP6, MT-ATP8, MT-CO1, MT-ND1, MT-ND2, MT-ND3, MT-ND4, MT-ND5, MT3, MTIF3, MTMR7, MUC6, MXRA5, MYB, MYC, MYCL, MYCN, MYL9, MYLIP, MYLK3, MYO1D, MYO7A, MYRF, MYRFL, NAA38, NABP1, NACC1, NAGK, NALF2, NAPRT, NAPSA, NARF, NBEA, NCAPG, NCEH1, NCKAP1L, NCMAP, NDEL1, NDNF, NDUFA5, NDUFAF2, NDUFB1, NDUFB11, NDUFC1, NDUFS6, NDUFV3, NECTIN4, NEK2, NEK8, NEO1, NEU3, NEURL1, NFE2L3, NFIB, NFIL3, NHERF1, NHS, NHSL2, NHSL3, NIBAN1, NIPA1, NIPAL3, NKAIN1, NKAPL, NKD1, NLGN3, NLN, NLRP3, NLRX1, NME5, NME7, NME8, NOCT, NOS1AP, NOSTRIN, NOTCH1, NOVA1, NOXRED1, NPAS2, NPDC1, NPFF, NPNT, NPR3, NPTX2, NPVF, NPY, NR1D1, NR2F1, NR4A2, NRG1, NRGN, NRN1, NRP2, NTNG1, NTRK2, NUCB2, NUDT22, NUDT4, NUF2, NUGGC, NUPR1, NUPR2, NUSAP1, NYNRIN, OAZ1, OBSCN, OCEL1, ODAM, OLR1, OR51L1, OSBPL6, OSR1, OSR2, OST4, OTC, OVOL1, OXSM, OXT, P4HB, PADI2, PAK6, PALS2, PANK1, PAPLN, PAPPA, PAPSS2, PAQR5, PARD6B, PASK, PATL2, PATZ1, PAWR, PAXX, PBK, PBRM1, PC, PCDH19, PCDH9, PCNX3, PCOLCE, PCP4, PDCD5, PDE1C, PDE3B, PDE6B, PDE9A, PDGFD, PDGFRL, PDK4, PDLIM3, PDLIM5, PDZRN3, PEA15, PEAK1, PENK, PER1, PFDN2, PFDN6, PGAP4, PHETA1, PHLDA2, PHYHD1, PI15, PIGF, PIGR, PIGU, PIK3C2B, PIK3CG, PIK3R3, PIM3, PIP, PIR, PKD1, PKHD1, PKHD1L1, PKP1, PLA2G3, PLA2G4F, PLA2G7, PLA2R1, PLAC9, PLAT, PLAUR, PLCB2, PLCE1, PLCH2, PLCL2, PLCXD1, PLD4, PLEC, PLEKHA2, PLEKHA6, PLEKHD1, PLEKHF1, PLEKHG3, PLEKHS1, PLG, PLGRKT, PLK3, PLP2, PLPP6, PLS3, PLXNA1, PLXNC1, PODNL1, PODXL2, POLD4, POLE4, POLH, POLR1F, POLR2I, POLR2K, POLR2L, PON3, POU2AF3, PPFIA2, PPFIA4, PPIB, PPIP5K2, PPM1F, PPP1R13L, PPP1R14A, PPP1R15A, PPP1R16B, PPP1R17, PPP1R1A, PPP1R1B, PPP1R26, PPP2R1B, PRADC1, PRAG1, PRAME, PRC1, PRDM11, PRDX4, PRELID2, PRKACB, PRKAG2, PRKAG3, PRKAR1B, PRKCE, PRLR, PRNP, PROM1, PROM2, PROSER2, PRPS2, PRR11, PRR29, PRR36, PRRG3, PRRX2, PRSS12, PSD, PSD3, PSENEN, PSMG4, PTGES, PTGFRN, PTGIS, PTGS2, PTN, PTP4A1, PTPN18, PTPN9, PTPRB, PTPRD, PTPRF, PTPRU, PXMP2, PYGO2, QPCTL, RAB11FIP1, RAB18, RAB19, RAB27B, RAB2B, RAB34, RAB3B, RAB44, RAB7A, RABAC1, RACGAP1, RAD51, RAD54L, RAD9A, RADX, RAG2, RAI2, RALGAPA2, RANGRF, RAP1GAP2, RAPGEF5, RAPGEFL1, RARRES2, RASD1, RASGEF1B, RASGRP1, RASL11A, RASL11B, RASL12, RASSF2, RASSF4, RAVER2, RBBP8NL, RBFOX1, RBFOX3, RBIS, RBM11, RBMS1, RCAN2, RCOR1, REM2, REPIN1, RERE, REX1BD, REXO2, RGL2, RGL3, RGS16, RGS2, RGS4, RHOU, RHOV, RIIAD1, RIMKLB, RIPOR3, RNASE4, RNASE6, RNF186, RNF217, RNF32, RNF43, RNF44, RNF5, ROBO2, ROMO1, RORC, ROS1, RP1, RPGRIP1, RPIA, RPL13A, RPL14, RPL22L1, RPL28, RPL31, RPL36AL, RPLP2, RPS21, RPS23, RPS25, RPS27, RPS8, RPSA, RRAGD, RREB1, RRH, RRM2, RUNX3, RYR1, SACK1D, SALL2, SAMD14, SAMD15, SAP18, SAT1, SATB1, SAXO4, SBK1, SC5D, SCD, SCD5, SCEL, SCG5, SCGB1A1, SCN5A, SCNM1, SCNN1A, SCNN1B, SCNN1G, SCRG1, SDC1, SDC3, SDCBP2, SDF2L1, SDR16C5, SDR42E1, SDSL, SEC11C, SEC23B, SEC61G, SEC62, SELENOF, SELENOK, SELENOS, SELENOW, SELL, SEMA4G, SEMA5B, SEMA6C, SERINC2, SERP1, SERPINA3, SERPINB11, SERPINB8, SERTAD4, SESN2, SETD9, SF3B6, SFRP1, SFTPD, SFXN5, SGCG, SGK1, SGPP2, SH2D2A, SH3BP4, SH3RF1, SH3TC2, SHANK2, SHCBP1, SHCBP1L, SHE, SHISA2, SHISA4, SHISA9, SHISAL2A, SHPRH, SHROOM4, SIDT2, SIK1, SINHCAF, SIPA1L3, SIRAL1, SIVA1, SIX1, SKAP2, SLAMF7, SLAMF8, SLC17A9, SLC18A2, SLC19A3, SLC1A1, SLC22A1, SLC24A1, SLC25A28, SLC25A38, SLC25A48, SLC26A3, SLC27A1, SLC27A2, SLC29A2, SLC29A3, SLC2A1, SLC34A2, SLC35A3, SLC35D2, SLC37A2, SLC38A5, SLC39A2, SLC39A8, SLC43A1, SLC45A3, SLC47A1, SLC48A1, SLC49A3, SLC4A4, SLC4A8, SLC51B, SLC5A5, SLC68A1, SLC6A6, SLC6A8, SLC7A2, SLC9B2, SLCO2B1, SLCO4A1, SLCO5A1, SLIT2, SLITRK6, SLPI, SMAD3, SMAP1, SMIM11, SMIM32, SMIM34, SMKR1, SMOC2, SMOX, SMPDL3B, SMUG1, SNCA, SNCAIP, SNF8, SNUPN, SNX21, SNX7, SOCS2, SOCS3, SOCS7, SOD1, SOD3, SORCS2, SORD, SOX12, SOX7, SP5, SPAG17, SPAG5, SPAG6, SPATA18, SPATA31H1, SPATA45, SPATS2, SPC25, SPCS2, SPCS3, SPI1, SPINK13, SPINK7, SPINK9, SPIRE2, SPOCK3, SPP1, SPRED1, SPRED2, SPTBN2, SPX, SRCIN1, SREK1IP1, SRM, SRPK1, SRXN1, SS18L2, SSH2, SSR4, SSUH2, ST14, ST3GAL2, ST3GAL6, ST6GAL2, ST7, STAR, STC1, STEAP3, STIL, STON1, STPG1, STRA6, STX18, STYK1, SUB1, SULF2, SULT1C4, SUSD1, SUV39H1, SVIP, SYCE1, SYCP3, SYK, SYNDIG1, SYVN1, TAC4, TAPBP, TAS1R3, TBC1D16, TBKBP1, TC2N, TCEANC, TCF7L1, TDRD9, TDRP, TEAD2, TENM3, TENT5C, TET3, TEX14, TEX26, TFCP2L1, TFPI2, TGFB1, TGFB1I1, TGFBI, THAP7, THBS3, THBS4, THRSP, THSD7A, THY1, THYN1, TICAM2, TICRR, TIGD3, TIMP1, TINAGL1, TIPE1, TLE3, TLE6, TLR7, TLR8, TM2D1, TMA7, TMC4, TMEM132A, TMEM139, TMEM154, TMEM171, TMEM213, TMEM234, TMEM25, TMEM256, TMEM258, TMEM35B, TMEM38A, TMEM44, TMEM45B, TMEM51, TMEM86A, TMEM91, TMEM94, TMEM9B, TMIGD3, TMOD1, TMPRSS7, TMT1A, TNFAIP6, TNFRSF19, TNFRSF1B, TNFRSF6B, TNFRSF8, TNNC1, TNNT2, TNRC18, TNS2, TNXB, TOP1MT, TOP2A, TP53, TPK1, TPM2, TPO, TPRKB, TPT1, TPX2, TRAFD1, TRAIP, TRAK2, TRAM2, TRIB1, TRIB2, TRIL, TRIM14, TRIM25, TRIM36, TRIM45, TRIM9, TROAP, TRPC4, TRPM2, TRPM3, TRPM4, TRPM5, TRPM8, TRPT1, TRPV2, TRPV3, TRPV6, TSC22D3, TSPAN1, TSPAN8, TSPO, TSPYL4, TST, TTC29, TTC39B, TTC7A, TTC9, TTK, TTYH3, TUBD1, TXNDC8, TYK2, U2AF1, UBA52, UBE2A, UBE2B, UBE2L6, UBL4A, UBN1, UCHL1, UFM1, UGCG, UGT8, UHRF1, UNC5B, UNC93A, UPF2, UPK1A, UPK1B, UPK3A, UPK3B, UPP1, UQCR11, UQCRQ, USP32, USP35, UTP23, UTRN, UXT, VANGL2, VASP, VAV1, VAV2, VEPH1, VEZF1, VSIG2, VSIG4, VSIR, VWA1, VWA3A, WDFY4, WDR17, WDR6, WDR72, WFDC1, WIF1, WIPI1, WIPI2, WNT11, WNT5A, WNT5B, WWC1, WWC2, WWP1, XBP1, XKR8, XXYLT1, YJU2B, YPEL3, YWHAG, ZBTB12, ZBTB43, ZBTB47, ZBTB7B, ZC3H4, ZC3H7B, ZC3HAV1L, ZDBF2, ZFAND2B, ZFHX2, ZGRF1, ZKSCAN8, ZMYM3, ZNF135, ZNF185, ZNF362, ZNF366, ZNF436, ZNF48, ZNF496, ZNF551, ZNF629, ZNF862, ZNRF3, ZSCAN2, ZSCAN25, ZSCAN29
